Source: Rummagene, which extracts columns of genes from supplementary tables. Genes are given as human symbols even where the study used another organism, and not in the table's order.

Genes (6): WT1 UBE2C CYP1A1 ATXN2 HOXA7 EFNA1
Column: IJC-153-1477.nxml-TABLE_2-Gene_symbol

Genes (12): PLD2 EMP1 ZMIZ1 BIK AHRR EFNA1 UBE2C ARHGEF12 DTNB ATXN2 STXBP4 RUNX3
Column: IJC-153-1477-s001.pdf-38-Unnamed_4

Genes (12): PGAP3 ITGAL RUNX3 RALB AHRR ZMIZ1 CYP1A1 CFLAR ATXN2 BAHCC1 SOX18 ANXA13
Column: IJC-153-1477-s001.pdf-39-RP11-554A11_8

Genes (11): ITGAL DPP9 HDGF EFNA1 C3orf18 WT1 HOXD3 CSRP1 ATXN2 DXO UBE2C
Column: IJC-153-1477-s001.pdf-40-HLA-DMA

Genes (10): PAK4 KLF13 PRRT1 WT1 PRKAR1B KLHDC8B CYP1A1 LMNA SYNGAP1 VARS1
Column: IJC-153-1477-s001.pdf-41-MAD1L1

Genes (10): ATXN2 LMNA DXO DPP9 KLF13 ANXA13 HDGF HLA-DMA PLD2 EFNA1
Column: IJC-153-1477-s001.pdf-43-related-gene

Paper: PMC10952911
